Paper: PMC7000409
Gene lists read by software from the paper's tables and supplementary files (Rummagene). Names were converted to human gene symbols, whatever the organism studied; row order is not kept.

Column: 41419_2020_2289_MOESM16_ESM.xlsx-Sup_Table_7-Gene
Caption: Finally, we analyzed the genes whose expression levels correlate with BRG**1**  Supplementary Table
Genes (6): CDKN1A G6PC1 MBL2 SNX10 SSR3 STK11
